Paper: PMC9400756
Source: Rummagene, which extracts columns of genes from supplementary tables. Genes are given as human symbols even where the study used another organism, and not in the table's order.

Column: etat-02-100231.nxml--Unnamed_0
Caption: of pioneer TFs studying their gene expression patterns across BCis elaborated through our study (**Table 1**)  Predicted pioneer TFs in ERα dependent BCFOXA1TLE1PBX1AP2γGATA3GATA4
Genes (5): FOXA1, GATA3, GATA4, PBX1, TLE1
